Gene lists read by software from the paper's tables and supplementary files (Rummagene). Names were converted to human gene symbols, whatever the organism studied; row order is not kept.

Genes (5): SKP1, MARCHF5, STUB1, MUL1, TRAF6
Column: pharmaceuticals-17-00782.nxml-Table_1-E3_Ubiquitin_Ligase

Genes (8): USP13, USP14, ATXN3, YOD1, USP9X, USP8, OTUB1, USP30
Column: pharmaceuticals-17-00782.nxml-Table_2-Deubiquitinating_Ligases

Paper: PMC11207014
